Source: Rummagene, which extracts columns of genes from supplementary tables. Genes are given as human symbols even where the study used another organism, and not in the table's order.

Genes (24): HLA-C HLA-DMB HFE HLA-DRB5 HLA-F HLA-DMA HLA-DPA1 HLA-DQA1 HLA-A TAP2 HLA-DPB1 TAP1 HLA-E HLA-DOA HLA-DRB1 MICB HLA-DOB HLA-DRB4 HLA-B HLA-G HLA-DRA MICA HLA-DRB3 HLA-DQB1
Column: gkz950.nxml--Gene
Caption: The HLA complex, around 4 million bases in length, is located on chromosome 6, 6p2**1**  Levels of variation in HLA'Can the table also be better aligned, as the columns and headers are not in sync with each otherHLA class I genesHLA-AHLA-BHLA-CHLA-EHLA-FHLA-GHLA class II genesHLA-DRAHLA-DRB1HLA-DRB3HLA-DRB4HLA-DRB5HLA-DQA1HLA-DQB1HLA-DPA1HLA-DPB1HLA-DMAHLA-DMBHLA-DOAHLA-DOBHLA class I pseudogenesHLA-HHLA-JHLA-KHLA-LHLA-PHLA-THLA-VHLA-WHLA-YHLA class II pseudogenesHLA-DRB2HLA-DRB6HLA-DRB7HLA-DRB8HLA-DRB9HLA-DPA2HLA-DPB2Other genes within the MHCHFEMICAMICBTAP1TAP2

Paper: PMC7145640
